Source: Rummagene, which extracts columns of genes from supplementary tables. Genes are given as human symbols even where the study used another organism, and not in the table's order.

Genes (2361): ITGA1, SMC2, NSFL1C, RBM10, NUB1, GPX8, SQLE, RNH1, HEATR3, TEX264, CKB, SERPINB5, YIF1B, MOGS, PICALM, EMC2, GLT8D1, TPM4, TPR, ENOPH1, BECN1, RPA3, PPID, PRKAA1, NXF1, MAT2A, UBA2, PLAA, RPL9, RPS27L, COMT, GATD3, FTO, PRKDC, SRRM2, SNX27, PELO, MTO1, FARSB, CAPNS1, ATG12, RPS2, PHKG2, SPG21, PRPS1, NAA25, EIF3E, XPO6, TRIM33, GSTM3, MRPL48, MATR3, SCLY, CAPZA2, HTATIP2, LPP, EDF1, GPN1, ALDH1B1, SNX12, ETFA, MAPK15, PRPSAP2, BCAP29, NONO, PSMC5, ARL3, RPL36, CLCC1, FKBP4, AMPD2, RIN1, NEK9, SCRIB, TECR, NOLC1, S100A4, RFC4, HPF1, PHB1, MSH2, RPS7, CRTAP, TGM3, GOT2, PRKACB, DROSHA, RPL31, NCEH1, FARS2, PIK3C3, SUCLG2, EIF4G1, APBB1, ABCF2, ADD1, EWSR1, SERBP1, TMEM63A, EMD, FDXR, CAMSAP3, HNRNPAB, PSMC4, BROX, ANXA4, UAP1L1, MAP2K1, NAPRT, ATIC, HSPA4L, RHEB, VDAC1, UPF1, UTS2, QTRT1, PDE12, YWHAE, STXBP2, IFI30, FAF2, SMC4, EIF4A2, XPO4, CDKN2AIP, PTPN11, SCRN2, RBBP7, MAPK1, VAPA, YIPF4, RMDN1, ITGA3, HARS1, CLASP1, RANBP1, CDC42, KDM3B, SNRPD3, ATL2, MFF, USP15, MYPN, HNRNPA0, WDR44, PREPL, ARHGEF1, STK4, KRT78, NGLY1, ANXA5, ANXA7, FLYWCH2, FKBP5, AKR1D1, SSR3, ACO2, CUL3, AARS1, TARS1, VAV2, GLDC, CNDP2, SNRPD1, HSPA14, FHL1, SLC25A3, LYZ, PREB, NLN, LARP1, SCP2, QPRT, SELENOM, NANS, BOLA2, RAB3GAP2, PFKP, DCTN4, DDX39B, NUP214, RFC5, RPL18, CSRP1, CLIC4, SNX1, UNC45A, PTGR2, SUGT1, ESYT2, DPM1, TM9SF2, TTC19, COPS7B, BASP1, RPL22, NAA10, PDLIM3, SH3BGRL, PSME3, ZC3H15, XAB2, CCDC47, PTPMT1, COX4I1, PIP4K2C, GRIPAP1, LDHB, RPS8, MRPL20, ADI1, SLC16A1, CPT2, GSK3A, SKIC3, ELMOD2, GALNT2, KYAT3, DKC1, AP3S1, HMOX2, BID, RPS29, PSMD13, TMCO1, REEP3, PDXK, EIF5, MTARC1, TFB1M, LCMT1, TACO1, HACL1, IGHMBP2, RPS13, DDX46, LTN1, EXOC6, DHRS7B, LPGAT1, TYMS, UMPS, ASS1, ASRGL1, CAPN1, LUC7L, PROCR, PAICS, DBI, NUDC, TTC9C, ERO1A, NAPA, PTRHD1, UBA3, SLC4A1AP, PSMA4, FBXO2, SEC61A1, FXR2, COG3, NADK2, PPIL3, GNB2, ATP5F1C, MAP2K2, PIK3C2A, NIFK, PCK2, CAD, DIS3, KDM1A, RANBP2, HSPH1, ALDH3A2, TPD52L1, PPA2, COPA, SRPRB, CPSF6, EIF2B5, SARNP, NT5DC1, GCAT, DNAJA1, ATP6V1A, PPIH, PTRH2, CDKN2A, ZNF598, TIPRL, RPS6KA1, TNFAIP2, RAB8A, TRIM25, PRKCD, COLGALT1, TJP2, HNRNPH1, CSTF3, SLC30A9, CBR3, FAM114A2, SNX5, GCLM, MRPL33, NAMPT, SAE1, TXLNA, GOLT1B, COPS2, MCM2, KRT2, TMX1, RPL38, MAPRE1, PFKM, LMAN1, TUBGCP4, TRAPPC3, HDGF, PYGB, RBMS2, RAB9A, SRSF6, SCRN1, CYB5A, PYCR3, IARS2, MIF, PRKRA, DCAF16, MAP2K6, SSBP1, DOHH, ABCD3, SEPHS1, PSMB3, DNPH1, NHERF1, AUP1, IDI1, POLD1, NNT, GDI1, KRT77, PSMD7, ATP5F1A, CRK, CTBP1, U2SURP, MLEC, PRSS21, IDH1, ERP44, FRG1, SRM, PDXP, YWHAZ, MRPL4, RARS1, PTPRF, PRPF8, MAGED2, SERPINB8, CLPB, MCCC1, PLP2, WDR4, RHOG, ABHD14B, ACAA1, RPS14, LGALS7, NUP43, CTBP2, SH2D4A, SCPEP1, CLTCL1, CARS1, PRMT1, CDC123, IDH3G, LAMP2, DYM, MRPL39, LARP4, ATL3, CPM, GRWD1, TK1, KPNA1, POP4, ENO2, UBA1, IPO8, GRPEL1, ACAT1, FAM3C, DPP7, CSTB, YTHDF2, NAP1L4, RANBP6, COPS5, CPNE1, VWA8, PSMB7, FLG, RPL26L1, TMEM33, CLPTM1, HADH, SHMT2, PPP6R3, UBR4, DDB1, CAV1, AP3B1, XRN2, ALDOC, ACTL6A, TMEM41B, FEZ2, ATP1A1, RB1, AGTRAP, RPL28, OTULIN, CTSA, MRPL47, MAT2B, IARS1, FAM120A, CFAP20, SNCA, HACD3, USP47, VPS4B, SF3B2, LRBA, WDR77, TM9SF3, PALLD, SNX4, DAZAP1, EIF4G2, HSDL1, SREK1, DSC1, PCBP1, HTT, CCT6B, APMAP, PDP1, LLGL1, ERMP1, RTTN, CAST, LGALS1, VAMP3, BAX, SLC27A4, PATL1, VPS29, PPM1G, USP24, PPCS, OGA, NCLN, SERPINB12, MCU, ABCF1, MRPS7, SPATA7, BCKDHA, HSPA8, PIK3R2, PSMA6, PDHX, VAMP7, COPG1, LAMTOR3, BKGD, KRT18, LRPAP1, THUMPD1, MCM6, ELP1, UQCRQ, SMS, PFKFB2, G6PD, SBDS, SART3, RPS19, SARS2, GINS1, PSAT1, MRPL28, HMBS, FUBP1, CTNND1, TUBA4A, RPS12, SKIC2, HSDL2, CYB5B, EIF3L, PCBP2, ASCC3, RAB35, RAB6A, PPP2R1B, ERGIC3, REXO2, ASAH1, RPS5, COG4, ZPR1, PDXDC1, GDA, PREP, GOLGA2, DNM1L, RPS11, CAND1, SEMA6D, AMDHD2, CHEK1, WDR6, RPA1, MPDU1, ARG2, MRPL43, DSTN, EHD4, RPL5, DDI2, DNAH9, ENOSF1, PRKCSH, RPL7, RAB1B, KPNB1, SDCBP, NME1, GLTP, KTN1, GCLC, PMM2, DHX16, SEC22B, PRRC2C, IL18, SORD, ZMPSTE24, ERGIC1, KIFBP, RPS18, OGDH, UFM1, PIGK, PABPC1, SRPRA, RPS4X, ZYX, HEATR6, GOLGA3, PXN, PLS3, YARS1, RHOA, RPN2, EML2, FKBP3, RALB, ACTB, MYO1B, ECHDC1, RCN1, PIGS, EIF3F, ATP5PB, ATP13A1, PITRM1, PSMD14, ACOT9, NARS1, SELENBP1, TUBB6, SSRP1, DARS2, PFN2, NFU1, TPD52L2, GTPBP4, SAMHD1, ABRACL, CAP1, TAGLN2, COPS7A, MYOF, NPM1, PPIB, SF3B3, SPCS2, GGCX, TMEM165, SERF2, RAB21, EIF2B4, USP5, DCPS, ADISSP, PPP5C, MTOR, GIGYF2, TPT1, ACO1, SEC11A, TMSB10, AFAP1, HDDC2, RO60, ZC3HAV1, PITPNA, CSDE1, PI4KB, PDCD6IP, MVK, YIPF5, MTPN, ACBD3, RUVBL2, PDCD5, WASHC4, ACADM, DIAPH1, ARF5, TRAP1, ACTN4, PAPSS2, CBR4, G6PC3, STRN, NASP, BZW2, POLRMT, IPO9, ELAVL1, PAK1, SAR1A, CLPX, GLO1, ELAC2, COG5, DNAJC8, ALDH6A1, PEX11B, TBC1D2, PFDN6, ACLY, FTH1, ALG3, ATP5F1B, RNASEH2A, SIRT1, KARS1, SYMPK, EXOC5, EEFSEC, ENAH, MRPS31, IMPA1, SEC23IP, GFM1, TSLIG3B, UFL1, HEBP1, TXNRD1, SSU72, SOWAHC, ATP6V1C1, ARPC2, XPO7, CCS, SLC35E1, SLC16A3, GEMIN4, COPS4, MCTS1, GPS1, ABCB7, SDHA, LIPA, IPO5, U2AF2, AP3D1, TMX2, GFUS, AKAP8L, FASTKD4, S100A11, TUFM, SUMO1, SYNCRIP, UBAC2, TPI1, PSMA3, PRPF6, EHD1, KCNIP3, PRMT5, AZGP1, TBC1D13, RTCB, TBC1D15, S100A9, RPL6, RAVER1, PCBD1, CBX3, PIK3R4, PDAP1, PLS1, VASP, EGFR, AHSA1, CYBA, NNMT, NCOR1, GMPPB, RPS3, SRP19, AURKA, ITPK1, ALDH5A1, NRDC, SNRNP70, UCK2, EDC4, PPME1, ATXN10, KYNU, RAF1, SPTAN1, SLC27A2, DNAJC3, MOB1A, NMI, CISD2, RPL23A, KPNA4, MYDGF, HSPB1, CARMIL2, RPL18A, TNPO1, GPRC5A, MVD, NAA15, UGP2, GRSF1, DNAJB11, DNAJB1, RPL37A, MON2, FOXRED1, AP3M1, TMBIM6, ALDH16A1, CARHSP1, SETD7, PDCD10, SRP68, PACSIN3, DERA, STAT3, UBE2O, TPM3, METAP1, IKBIP, HCCS, CRYZ, NUDT12, ARFGAP3, ACACB, PCCB, DHX9, PRPSAP1, SKIC8, TUBAL3, LUC7L3, CDK2, DNAH3, PSMA1, RAN, FEN1, GCN1, OXNAD1, DCUN1D5, FGFR2, SMYD3, NPLOC4, MLST8, MARCKSL1, AKR1B1, TUBB4A, TLE5, FAF1, MGST3, PRPS2, GYS1, THRAP3, NUFIP2, CDIPT, RTRAF, TOM1, FDPS, FKBP10, STT3B, COG8, TRIM29, TOR1AIP1, HPRT1, PCYOX1, CPSF3, SEH1L, LYRM7, NUDT5, HDDC3, UBLCP1, COPB2, MTREX, ATP5MK, VPS4A, POGLUT2, LMO7, HYOU1, COPS3, ARCN1, PUF60, WDR5, ENDOD1, FLOT1, PDIA6, ODR4, BTF3, NBN, SETD3, RPS3A, GDI2, TRIM32, DPP9, NAGK, GAA, HADHB, CTNNAL1, RPS21, ACTR3, NUP93, UBR5, UBE2M, GSTO1, RPUSD2, QDPR, RPS17, DARS1, ENO1, ETF1, EEF1G, ATXN2L, SEC23A, MRPL10, CROCC, SUCLA2, XRCC5, PRMT7, CAPZB, CPOX, PRORP, GNPDA1, EIF3B, SMU1, LGALS3, SRP72, LIN7C, MYO1E, RPS15, ISOC1, RPL19, PSMB2, RPSA, THUMPD3, VPS35, HNRNPUL1, ANP32B, PAPSS1, PTGR1, CFL1, LIG4, TMED5, HUWE1, QSOX2, FAR1, PLEC, MEMO1, MSMO1, GAMT, ATP6V1B2, XRCC6, ANKFY1, SACM1L, LSM4, PPM1L, NAA50, CNOT3, DNAJA2, RRP8, MPI, MRPL16, ADRM1, ISYNA1, MRTO4, HSPA5, KRT9, RPA2, B4GAT1, MRPL37, MRPS34, DTYMK, CTR9, CWF19L1, VDAC2, EXOC4, CRABP2, PSMB6, HDHD2, TACC3, ADH5, STAM, YARS2, YWHAH, KRT5, SORBS2, HNRNPR, TSR1, TSPAN8, PCCA, OSTC, POFUT2, HM13, SLC75A1, SHMT1, PSMB5, ATG3, DDX17, DMAC2L, GPX1, ARL1, CCDC6, POLR2B, MISP, CNOT7, KLC1, LRSAM1, HNRNPLL, MIPEP, MASTL, WASHC5, CASP8, ABCE1, PPP1CC, RSU1, PPP1CB, GPATCH4, HINT1, EPRS1, CENPE, ADSS2, AIP, TBC1D23, RPP30, FAH, ANXA6, DLD, PPP6C, UQCR10, AAR2, NCCRP1, GLG1, PSAP, PSMD9, SCGB1D1, ARG1, SEC62, PRDX2, BLVRB, RFC2, SPRYD4, ZBTB25, DNAJA3, UTP25, CD46, SNRPD2, GINS4, TAB1, CALU, CTTN, RABAC1, GANAB, TUBA1C, ETHE1, PSMG1, CAMK1, API5, CYB5R3, YWHAB, MAN2A1, TMEM214, CTPS1, HACL2, IGF2BP2, S100A6, HNRNPA2B1, CSTF1, HARS2, PRMT3, SGTA, PAFAH1B2, DHX30, TTC1, RUVBL1, TTI1, QPCTL, ARPC3, NIPSNAP2, SIGMAR1, HMGCL, PPP2R5E, DPYSL2, STMN1, PDCD6, KLHDC4, PURB, PTMA, DDX5, GNS, AIMP1, LGALSL, ATP6V0D1, MRPL15, DIABLO, ASNS, ALDH2, TBCB, ZNF236, SRP54, CDC23, UBQLN1, POLR1C, PSMD8, TRNT1, MRPL57, STK39, PDCD2L, TBCD, GALK1, PDIA3, GLOD4, SIL1, ILF3, CDK5RAP3, TFRC, RRM1, ACTR1A, TRMT5, LAGE3, FIS1, SEC16A, UBQLN2, ARAP1, OAS3, PNPT1, TBK1, LPCAT1, RPS27, GLMN, RETSAT, MTHFD1L, KDSR, C11orf98, PSMD11, KHSRP, NDUFS2, CALR, RPL26, HAT1, NQO1, EEF1D, BCLAF1, PANK4, HSP90AA1, H4C1, IST1, PTPN1, PSMD4, KRT6A, DSC3, CNOT11, PHGDH, RTF1, QTRT2, PSME2, WBP2, SFPQ, DTD1, TMEM43, UBXN1, UBE2L3, QNG1, NQO2, SH3GL1, ECHS1, DNAJC9, ALG1, SLC20A2, EIF2S1, VTA1, GLRX3, UNC93B1, PRP4K, DPH5, FSCN1, PCMT1, APPL1, NDRG1, NDRG3, ABCD1, DDX39A, RRBP1, STT3A, TUBB, COPG2, MRPL1, ETFDH, LRRC40, DERL1, HSPA9, OGFOD1, STAT1, CAPG, SQSTM1, BCS1L, PDIA4, SF1, ACOT13, FLG2, POR, RPS6KA3, JMJD6, SRSF11, DYNC1H1, SEC61B, PGRMC1, IFI35, NUDT21, EIF2A, EIF3H, ANKLE2, PTER, SNX6, SNX2, HNRNPK, PCNA, KRT15, RAB10, ARIH2, ATP5MG, EIF3I, SCFD1, ISG15, EFTUD2, UQCRC1, CAVIN1, GET3, CKAP4, GBE1, ACADVL, PRKAG1, POLD2, GTF3C4, CD99, NIT1, EIF2B3, TLN1, PPAT, RTN4, BLVRA, ECI2, SRSF3, POFUT1, CTSB, SRPK2, VCP, HRNR, ASPH, GSDME, TRIM4, EIF6, AKAP8, TXN, NIF3L1, BABAM2, SEC24D, AIFM2, POLR2H, LRPPRC, EIF4B, ROCK2, GIPC1, VAT1, FAM162A, PSMD1, DDX21, KRT10, LMF2, ACADSB, CLTA, FAU, AGPS, PRDX5, PTCD3, UFSP2, HBS1L, CNPY2, GRHPR, OTUB1, UAP1, TCEA1, COPE, SLC35A4, SNRPA1, MCM5, AARS2, ZW10, SPTLC2, KYAT1, USP19, HSD17B12, TBCE, ADPGK, SLC35F6, TSFM, NUCLEOLIN, CYP51A1, PDPR, APEH, SKP1, NELFA, TRMT10C, ARHGDIA, CCAR2, RRM2, ALDH18A1, PRDX4, RALA, RPRD1A, CLTC, FKBP8, FABP5, PNP, SEC13, SNRNP200, RDX, ARHGAP1, DYNLT3, VKORC1L1, ALB, RRP1, S100P, PYGL, CDK5, RAB5B, TRAM1, MARCKS, LDHA, TMEM109, ARF6, CRLF3, HSD17B10, VKORC1, DAD1, PIP, HSP90B1, MSN, RPS25, PGM3, HEXA, ANXA1, ATP1B1, SLC39A7, MRPS33, GOLPH3, CUL4A, RCN3, SHC1, ALG11, HINT2, PUM1, DDAH2, RNMT, PAIP1, CBX1, TTLL11, PTGES, UBE2I, HAGH, P3H1, SNF8, SF3B1, IQGAP1, CCT4, PFDN2, MAP4, CNP, SCFD2, WBP11, PLA2G4A, ATP5F1D, MYH10, UBA5, PITHD1, GNPNAT1, RPL7A, MSH6, SAAL1, AK1, MINPP1, TUBA1B, RACK1, PCNP, FAM114A1, FASN, RPL30, RCC2, AGL, TPD52, SNRPA, ARFGAP1, CTNNA1, OSBPL1A, PDIA5, BAG2, P4HA1, MPST, SNAP29, IGFBP7, ANKZF1, PLXNB2, PRKAR1A, STUB1, DYNC1LI1, HMGCS1, RFC3, NENF, BUB3, RPL36AL, PSMB4, CYP2A13, TBL1XR1, PPP1R8, MMS19, HNRNPM, FN3KRP, CKAP5, NSF, PPP2R5C, NMRAL1, SRA1, IRF2BP2, YWHAG, POP1, COG6, GAPDH, TXNDC12, RPS28, C1QBP, RAB18, DCPH1, TPP2, MTRR, RPL15, PAK2, VPS50, PACSIN2, CDC5L, USE1, SEC24B, CCT5, DNAJB4, TLE3, THOP1, CLUH, GNA11, AFG2A, SYNGR2, ALDOA, TRIP6, PA2G4, DHCR7, GMDS, HOOK1, UBE3A, PSME1, TRAFD1, NCBP1, NDUFAB1, NAP1L1, ELP2, OTUD6B, TMED9, NUP88, MAD1L1, NDUFAF4, IMPA2, FKBP2, PGP, KPRP, TMED4, GMPR2, ME2, USP39, CBS, KIF3A, BNIP1, FLNC, AK2, SRP14, NUP155, RER1, B4GALNT2, SRSF1, UGDH, DDAH1, PON2, NUP50, HDLBP, PTPA, IGBP1, FERMT2, YKT6, TARS2, CSK, RPS9, MLKL, NUDCD1, CFL2, BLMH, AASDHPPT, NACA, CTSD, NT5C2, PSPH, EIF4H, RTCA, DUS2, CIAO1, DDX47, PFKL, FH, TNPO2, SNRPB2, ALDH1A3, MRPL11, STAT6, LSM12, EEF2, RAB5A, CDO1, RAE1, COG7, STXBP1, PPP4C, AP2B1, FLNA, UBE2G1, NIPSNAP1, EARS2, VAPB, TFG, HNRNPF, DYNC1LI2, ITGB1, COPB1, TAMM41, TOR1AIP2, CYFIP1, CDC37, ETFB, MGST1, ERAP1, RBBP4, RARS2, UBE2Z, FPGS, RELA, JUP, SERPINH1, SQOR, MIA3, DUSP9, MRPS27, P4HA2, POLD3, TTC27, AP2M1, ACOX3, ADA, ARL6IP5, DDX42, RDH10, NOC3L, ARMC6, ME1, NARS2, KRT80, RPL4, CPS1, PRKCI, LARS2, CTNNBL1, EPS15L1, TKT, EPHX1, ACTG1, NTPCR, SSB, RPL8, ELOC, RAD23B, CLTB, ESD, HSPE1, DHRS7, ACAA2, SUPT16H, EXOSC4, DDX6, GBF1, TNPO3, GDAP1, DECR1, CCDC124, ASMTL, NUP133, IDH3A, RPL11, CCDC22, ACTR2, FXR1, COASY, ARHGAP18, QKI, GOSR1, STX5, DIP2B, TXNDC5, DBN1, PUS7, SEC23B, MTMR14, P3H3, RDH13, SCCPDH, GLB1, STRAP, COMMD4, SMG9, EXOSC9, LUC7L2, SDR39U1, PKP3, SH3GLB2, CMPK1, IFIT5, SART1, EXOSC2, DDRGK1, GRB2, MAGEB2, RPL35, NUP205, ELP3, RAD23A, SYAP1, DCTN5, DUT, UFC1, USP10, MAPK3, SYPL1, INPPL1, CAPZA1, SCYL1, DNAJC2, INF2, TTN, CORO1C, OSBP, PRDX3, TYMP, CARS2, SERPINB3, FMR1, RUFY1, RAB7A, XPNPEP1, PDLIM1, NSDHL, ACTN1, SLC25A5, NTMT1, KIF11, PLOD3, CAPN2, IGF2BP1, TXNL1, POLDIP2, NUDT9, HK1, NELFB, OGFR, LSS, CC2D1A, ACOT7, CFAP36, P3H2, CSTA, ERP29, CERS2, USP9X, SRPK1, FTSJ1, MRPS2, HNRNPD, IPO4, SF3A3, RBM39, CCT8, ACAT2, RPL21, PSMD2, SLIRP, MYBBP1A, GOLGB1, PLIN3, FLAD1, UBE2K, HNRNPU, ZFYVE19, EIF4A1, PPP1R3D, RPRD1B, ALDH9A1, AP1M1, PAFAH1B1, ABCF3, STAMBPL1, RPL27A, MOSPD2, TBL2, RPS23, DHRS11, ACSF2, PRPF19, SOD2, TRADD, EIF2B2, TP53I3, KCNC2, HSPD1, TMEM106B, FLII, MYH9, DBNL, AP1B1, CHMP4B, VPS18, WFS1, METTL3, STK26, PSME4, PGLS, GPD2, SEC63, PPIA, APEX1, VAMP8, LTF, SSR4, GALE, PEX13, CHORDC1, DHX36, PSMD6, PTGES3, FTL, VPS51, RNPEP, EIF3G, SBSN, CNBP, AKR1A1, RAB31, KRT16, TIAL1, LETM1, MRPL18, CHMP7, MOV10, RBM28, F11R, CTPS2, CCT6A, OSBPL2, ERH, DDOST, PITPNB, PRIM2, RPL27, PYCR2, ALG5, NCAPH, OXSR1, MYG1, TSN, HINT3, MCMBP, RPL10A, HMGB1, MRPS30, RBM47, HSPA2, CLU, ARFIP2, DOCK5, SRRM1, PFDN1, VPS26B, MICU1, LCLAT1, S100A8, WARS1, ARL2, SMAP1, GNG12, COX5A, NXN, PPP2R1A, RPS16, IPO11, UCHL3, PDHA1, SRSF5, METTL13, LIMS1, LASP1, IDE, SEC24C, GSR, PSMC6, RPL35A, RAB1A, EIF2AK2, ABCB6, EXOSC7, SPTBN1, YWHAQ, CPT1A, TAP1, MRPL27, FDFT1, SFN, L2HGDH, DXO, TRMT112, AP1G1, SEC61G, HSD17B11, ATP6V1H, AK4, PRIM1, GPR107, NCAPD2, GLS, RBM12, KLC2, MRPL49, DRG2, EXOSC10, PSMA5, MCM3, EIF3J, DNAJC10, MYO1C, GNL3, LRRC47, OAT, RBM14, PAFAH1B3, VBP1, DYNC1I2, NUBP2, NES, CYCS, RPL10, ERLEC1, CASP14, MRPS23, LAP3, HMGB2, USO1, SELENOO, CBR1, CCT7, CXorf38, LMAN2, MAP7, BABAM1, ADK, RAB14, DLAT, NPEPPS, PRXL2A, SOD1, UGGT1, RFK, PPA1, ACOT8, TCERG1, ZRANB2, REEP5, PRDX6, PRAF2, BST2, SRRT, TMED10, CPNE3, ATP6AP1, NIBAN1, TRIM21, AFG3L2, PES1, EMC1, MRPL38, EFHD2, HEATR5A, KHK, PPP1R18, PSMB1, TELO2, ILF2, UBA6, ATRN, ESYT1, KRT6C, CTH, EZR, PEF1, LCN1, HK2, RPL12, RPS24, ANXA3, MRPL24, UBQLN4, ATP5PO, LTA4H, PEG10, WRNIP1, PSMC3, RTN3, PDCD4, MBOAT7, EXOC7, DNAJC7, TTC4, PHAX, EXOC2, RANGAP1, HEXB, ANP32A, KPNA3, DLST, TTC38, OXCT1, RPS6, PRDX1, FASTKD2, TRMT61A, PLD3, FBXO22, TMEM97, TEX30, CCT3, CARM1, MCM7, RIMOC1, DYDC1, PDLIM5, TSLIG3A, LARS1, FNTA, ARHGEF16, CLPTM1L, TIMM44, EIF3A, IMPDH2, USH2A, KPNA2, TBCA, PAAF1, ADSL, KRT17, CAT, BCAT2, HIBADH, GAPVD1, VRK2, EEF1A2, XPO5, DRG1, SSR1, SND1, NOP9, FARSA, P4HB, RPS10, TBC1D5, MRPL46, GEMIN5, PGM2, SNRPE, LYPLA1, LRRFIP1, NLE1, SEPTIN11, COPS8, IMPDH1, TRIM28, PEPD, SERPINB6, SLC7A5, UBE3C, SERPINB4, DCTN2, DUSP3, CWC22, AIFM1, NUDT1, LBR, TM9SF4, LONP1, STK38, ALDH7A1, GALM, CS, STIP1, CORO1B, ACAD9, PFN1, USP7, KRT8, NHLRC2, USP14, RTL8C, LIG1, PRUNE1, POLA2, APOL2, VPS26A, REEP6, EIF2B1, LEMD2, ARMC1, PTBP1, DNAAF5, OLA1, NOC2L, ANKRD11, UROD, HIBCH, SLC35B2, DCTPP1, RPS15A, COTL1, MRI1, IK, PNPLA6, XPO1, CAPRIN1, LRRC59, GFPT1, GPI, GGCT, ATP6AP2, DCK, CHP1, MMUT, PGD, ECH1, MRPS35, TRIP13, HDHD5, UCHL5, STMN2, PGAM1, CTNNA2, NIT2, WDR82, HSD17B4, C8B, RDH14, EHD2, TCAF1, LSM3, HSPBP1, IPO7, BZW1, PSMD12, MRPL34, UBE4A, RAP1GDS1, VIM, ERLIN1, METTL1, CACYBP, SLC30A7, NDUFAF7, IFT25, FANCI, PEBP1, SCAMP3, NAPG, MVP, C19orf53, TMEM245, TBC1D9B, NOP16, SURF4, ANXA10, SWAP70, HIKESHI, MDH1, NMT1, PPP6R1, EXOSC6, SPR, AP2A1, HPCAL1, TMEM205, OSTF1, DCXR, KRT1, HEXIM1, PSMD5, HERPUD1, DPP3, RPL24, PABPC4, SORT1, DDX1, NOB1, RPL23, EIF3M, RPL29, NADSYN1, NUP210, MLH1, SHOC2, ARAF, EIF4E, NSUN2, H1-10, SH3GLB1, SCARB2, AKR7A2, GOT1, RPL3, TMED2, FHL2, VCL, TMX4, BYSL, RPL13, FUBP3, MTHFD1, SERPINB1, ARPC5, WDR26, VPS33A, BAG5, TXNDC17, CNOT12, DHX15, MRPS22, MRPL19, GMPPA, FUCA2, AAAS, CUL1, RAB3GAP1, PCID2, EPB41L1, UPP1, PPP1R7, RPL32, PYCR1, TPP1, GSS, GPD1L, NAXE, PUS1, FTSJ3, PLPBP, NIBAN2, TTLL12, NME3, TRMT1, BPNT1, PPP2R2A, CTSZ, KIF5B, RPLP1, SRI, MRPL12, UFD1, NDUFB10, PFDN5, RAB13, SUCLG1, APRT, OXSM, RPS20, ARPC1B, AAMDC, IDH3B, VPS16, GPX4, KRT14, CANX, FN3K, PSMD3, ACSL1, PMPCB, ELOB, PGM2L1, BRCC3, NRBP1, EBP, TIMCC, CUL4B, BCAP31, SUB1, COPS6, MRPL23, PHACTR4, ACOX1, PARK7, DNAJC1, HNRNPA3, MYL6, TUBB3, PTPN23, SPTLC1, MDH2, NUP37, MCCC2, RTN4IP1, COPZ1, CDA, PBXIP1, PSMA2, GART, PC, ETNPPL, CCT2, GNL1, SF3A1, MRPS14, BRIX1, WDR1, RAB34, IGF2BP3, SLC3A2, FKBP14, SEC31A, CUL2, TMPO, AGAP3, CYRIB, RABGGTB, PPP2R5D, EIF5B, GPKOW, TIMM50, VARS1, ACP1, STXBP3, ARF4, ARHGEF2, DAP3, DCP1A, PGRMC2, PIN1, AHCY, NUP62, PFAS, PMPCA, PKN2, TBC1D4, RPN1, PDHB, SDF4, RASAL1, DGKA, LANCL1, DCD, PTGES2, CCDC158, ZNF207, RPL14, CHAC2, EIF2S2, GGH, AK3, HADHA, EIF3D, PGM1, NPM3, CAB39, PSMC2, OPA1, RPAP1, PGK1, ACSL4, DPM3, SEC24A, DDX23, RPL34, RDH11, CSE1L, CUTC, PPM1F, MTDH, CNOT9, VPS45, GHDC, GNE, CLINT1, KRTCAP2, ACACA, CNOT1, GOPC, LIMA1, SRSF7, TWF1, RPLP2, XPOT, TUBB4B, NCKIPSD, RAC1, ACSS2, MTAP, FBH1, PSMD10, DSP, SCD5, FUCA1, ABHD12, THEM6, PSMG2, DCTN3, ACSL3, CSNK1A1, DNPEP, SPART, CIAPIN1, IDH2, STOML2, ATP2A2, PKM, MCM4, GSN, TCP1, EIF3K, MAPK14, EIF4A3, BCCIP, SFXN1, PIR, CRKL, EXOC8, EEF1B2, ITPA, RANBP3, ZNF117, G3BP2, CLIC1, LSM14B, NAE1, CPD, CMBL, PRRC1, PLOD1, TWF2, HSPA4, CD63, GMPS, FLNB, DSG1, DHRS3, ANP32E, PRKAR2A, MYLK, SHTN1, AHNAK, ACAD11, TES, GAK, MRPL22, ANXA11, DFFA, TMOD3, G3BP1, PSMC1, VPS33B, STARD9, GORASP2, PCIF1, GSTK1, CTSC, DHCR24, ARFIP1, TOMM34, RINT1, AIMP2, HDGFL2, NDUFAF3, UBAP2L, TMT1A, EPS8L2, TMTC3, MRPL44, TALDO1, FKBP9, CSNK2A2, BSG, ASB9
Column: ja5c14634_si_002.txt--Gene_names

Paper: PMC12679622 (part 2 of 2)
